Source: Rummagene, which extracts columns of genes from supplementary tables. Genes are given as human symbols even where the study used another organism, and not in the table's order.

Genes (11): ANO6, BRD4, CISD1, EMC2, FLT3, G6PD, IFNG, PIK3CA, PROM2, SLC1A4, TP63
Column: Table_4.XLSX-Sheet3-Gene; Table_4.XLSX-Sheet3-Gene_1; Table_4.XLSX-Sheet5-Gene
Caption: Click here for additional data file

Genes (104): ABCC1, ACO1, ACSF2, ACSL4, ACVR1B, ALOX12, ALOX12B, ALOX15, ALOX15B, ALOX5, ALOXE3, ANO6, ATF3, ATG13, ATG16L1, ATG3, ATG4D, ATG5, ATG7, ATM, ATP5MC3, BACH1, BAP1, BECN1, BID, CARS1, CDKN2A, CDO1, CHAC1, CS, CYBB, DNAJB6, DPP4, DUOX1, DUOX2, EGFR, EGLN2, ELAVL1, EMC2, EPAS1, FBXW7, FLT3, G6PD, GABARAPL1, GABARAPL2, GLS2, GOT1, HIF1A, HILPDA, HMGB1, HMOX1, HRAS, IDH1, IFNG, IREB2, KEAP1, KRAS, LONP1, LPCAT3, LPIN1, MAP1LC3A, MAPK1, MAPK14, MAPK3, MAPK8, MAPK9, MIOX, MTDH, MYB, NCOA4, NOX1, NOX3, NOX4, NOX5, NRAS, PANX1, PEBP1, PGD, PHKG2, PIK3CA, PRKAA1, PRKAA2, RPL8, SAT1, SCP2, SIRT1, SLC1A5, SLC38A1, SNX4, SOCS1, TF, TFR2, TFRC, TGFBR1, TLR4, TNFAIP3, TP53, ULK1, ULK2, VDAC2, WIPI1, WIPI2, YY1AP1, ZEB1
Column: Table_1.XLSX-driver-Symbol
Caption: for subsequent analysis. The detailed information and classification of ferroptosis-related genes are found in **Supplementary Table 1**  Click here for additional data file

Genes (105): ABCC1, ACO1, ACSF2, ACSL4, ACVR1B, ALOX12, ALOX12B, ALOX15, ALOX15B, ALOX5, ALOXE3, ANO6, ATF3, ATG13, ATG16L1, ATG3, ATG4D, ATG5, ATG7, ATM, ATP5MC3, BACH1, BAP1, BECN1, BID, CARS1, CDKN2A, CDO1, CHAC1, CS, CYBB, DNAJB6, DPP4, DUOX1, DUOX2, EGFR, EGLN2, ELAVL1, EMC2, EPAS1, FBXW7, FLT3, G6PD, GABARAPL1, GABARAPL2, GLS2, GOT1, HIF1A, HILPDA, HMGB1, HMOX1, HRAS, IDH1, IFNG, IREB2, KEAP1, KRAS, LONP1, LPCAT3, LPIN1, MAP1LC3A, MAPK1, MAPK14, MAPK3, MAPK8, MAPK9, MIOX, MTDH, MYB, NCOA4, NOX1, NOX3, NOX4, NOX5, NRAS, PANX1, PEBP1, PGD, PHKG2, PIK3CA, PRKAA1, PRKAA2, RPL8, SAT1, SCP2, SIRT1, SLC1A5, SLC38A1, SNX4, SOCS1, TAFAZZIN, TF, TFR2, TFRC, TGFBR1, TLR4, TNFAIP3, TP53, ULK1, ULK2, VDAC2, WIPI1, WIPI2, YY1AP1, ZEB1
Column: Table_1.XLSX-driver-HGNC_ID
Caption: for subsequent analysis. The detailed information and classification of ferroptosis-related genes are found in **Supplementary Table 1**  Click here for additional data file

Genes (61): ACSL3, AIFM2, AKR1C1, AKR1C2, AKR1C3, ATF4, BMAL1, BRD4, CA9, CAV1, CBS, CD44, CDKN1A, CHMP5, CHMP6, CISD1, CISD2, ENPP2, FADS2, FANCD2, FH, FTH1, FTMT, GCH1, GCLC, GPX4, HELLS, HIF1A, HMOX1, HSF1, HSPA5, HSPB1, ISCU, JUN, LAMP2, MT1G, MTOR, MUC1, NF2, NFE2L2, NFS1, NQO1, OTUB1, PLIN2, PML, PRDX6, PROM2, RB1, SCD, SESN2, SLC3A2, SLC40A1, SLC7A11, SQSTM1, SRC, STAT3, TMBIM4, TP53, TP63, VDAC2, ZFP36
Column: Table_1.XLSX-suppressor-Symbol; Table_1.XLSX-suppressor-HGNC_ID
Caption: for subsequent analysis. The detailed information and classification of ferroptosis-related genes are found in **Supplementary Table 1**  Click here for additional data file

Genes (104): ACSF2, AGPAT3, ALB, ALOX12, ALOX15, ALOX5, ANGPTL7, ARRDC3, ASNS, ATF3, ATF4, ATP5MC3, ATP6V1G2, AURKA, BNIP3, CAPG, CBS, CEBPG, CHAC1, CXCL2, DDIT3, DDIT4, DRD4, DRD5, DUSP1, EIF2AK4, EIF2S1, ELAVL1, FTH1, FTL, GABPB1, GDF15, GPT2, GPX2, GPX4, HAMP, HAVCR1, HBA1, HERPUD1, HIC1, HMGB1, HMOX1, HNF4A, HSD17B11, HSPB1, IL33, IL6, IREB2, JDP2, KLHL24, LURAP1L, MAFG, MAP3K5, MAPK14, MT3, NCF2, NFE2L2, NGB, NNMT, NOS2, OXSR1, PCK2, PLIN4, PRDX1, PSAT1, PTGS2, RELA, RGS4, RIPK1, RPL8, RRM2, SELENOS, SESN2, SETD1B, SLC1A4, SLC2A1, SLC2A12, SLC2A14, SLC2A3, SLC2A6, SLC2A8, SLC3A2, SLC40A1, SLC7A11, SLC7A5, SP1, SRXN1, STEAP3, STMN1, TF, TFAP2C, TFRC, TRIB3, TSC22D3, TUBE1, TXNIP, TXNRD1, UBC, VEGFA, VLDLR, XBP1, YWHAE, ZFP69B, ZNF419
Column: Table_1.XLSX-marker-Symbol
Caption: for subsequent analysis. The detailed information and classification of ferroptosis-related genes are found in **Supplementary Table 1**  Click here for additional data file

Genes (103): ACSF2, AGPAT3, ALB, ALOX12, ALOX15, ALOX5, ANGPTL7, ARRDC3, ASNS, ATF3, ATF4, ATP5MC3, ATP6V1G2, AURKA, BNIP3, CAPG, CBS, CEBPG, CHAC1, CXCL2, DDIT3, DDIT4, DRD4, DRD5, DUSP1, EIF2AK4, EIF2S1, ELAVL1, FTH1, FTL, GABPB1, GDF15, GPT2, GPX2, GPX4, HAMP, HBA1, HERPUD1, HIC1, HMGB1, HMOX1, HNF4A, HSD17B11, HSPB1, IL33, IL6, IREB2, JDP2, KLHL24, LURAP1L, MAFG, MAP3K5, MAPK14, MT3, NCF2, NFE2L2, NGB, NNMT, NOS2, OXSR1, PCK2, PLIN4, PRDX1, PSAT1, PTGS2, RELA, RGS4, RIPK1, RPL8, RRM2, SELENOS, SESN2, SETD1B, SLC1A4, SLC2A1, SLC2A12, SLC2A14, SLC2A3, SLC2A6, SLC2A8, SLC3A2, SLC40A1, SLC7A11, SLC7A5, SP1, SRXN1, STEAP3, STMN1, TF, TFAP2C, TFRC, TRIB3, TSC22D3, TUBE1, TXNIP, TXNRD1, UBC, VEGFA, VLDLR, XBP1, YWHAE, ZFP69B, ZNF419
Column: Table_1.XLSX-marker-HGNC_ID
Caption: for subsequent analysis. The detailed information and classification of ferroptosis-related genes are found in **Supplementary Table 1**  Click here for additional data file

Genes (28): B2M, BACH2, BTLA, CCL16, CCL17, CCL5, CD1A, CD2, CD4, CD40, CD83, CD8A, CLEC4C, CMA1, CXCL10, DDX4, EVI2B, GPR146, HLA-E, IDO1, IFNG, IL12RB2, ITM2C, KLRC1, PDCD1, PMCH, PRF1, VSIR
Column: Table_2.XLS-Table_S2-Unnamed_2
Caption: including immune cell types, functions, or pathways. The annotated gene sets are concluded in **Supplementary Table 2**  Click here for additional data file

Genes (26): BANK1, CCL22, CD19, CD1E, CD226, CD274, CD38, CD58, CD68, CXCL13, CXCR3, GZMA, HLA-A, HSD17B11, IFIT1, KLRF1, LAG3, LAIR2, LAMP3, MS4A2, PLAT, SELP, TBX21, TMPRSS6, TPO, VSIR
Column: Table_2.XLS-Table_S2-Unnamed_3
Caption: including immune cell types, functions, or pathways. The annotated gene sets are concluded in **Supplementary Table 2**  Click here for additional data file

Genes (23): AHR, BLK, CCL1, CCND1, CD160, CD209, CD27, CD70, CD8B, CLEC5A, CTLA4, CTSC, CXCR5, GZMB, HLA-C, IFIT2, KDM6B, LGALS9, SMAD2, TAP1, TGFBR2, THEMIS2, TPSAB1
Column: Table_2.XLS-Table_S2-Unnamed_4
Caption: including immune cell types, functions, or pathways. The annotated gene sets are concluded in **Supplementary Table 2**  Click here for additional data file

Genes (18): BTLA, CCL13, CD244, CD28, CXCL10, CXCL2, CXCR6, CYBB, GLYR1, ICOSLG, IFIT3, IL3RA, LAPTM4B, LGMN, MEGF9, PDCD1LG2, STAT4, TNFRSF9
Column: Table_2.XLS-Table_S2-Unnamed_5
Caption: including immune cell types, functions, or pathways. The annotated gene sets are concluded in **Supplementary Table 2**  Click here for additional data file

Genes (16): CCL14, CD274, CD38, CD40LG, CD79A, CXCL13, FUCA1, GATA3, HLA-DQB1, ICOS, IRF7, MNDA, NECTIN3, PLAUR, SLAMF1, TFRC
Column: Table_2.XLS-Table_S2-Unnamed_6
Caption: including immune cell types, functions, or pathways. The annotated gene sets are concluded in **Supplementary Table 2**  Click here for additional data file

Genes (17): AIM2, CD79B, CD80, CTLA4, CXCL9, F5, GPNMB, HLA-DQB2, ICOS, IL12RB2, IL26, IRF8, ISG20, NLRP12, RNF145, TGFBR3, TNFSF14
Column: Table_2.XLS-Table_S2-Unnamed_7
Caption: including immune cell types, functions, or pathways. The annotated gene sets are concluded in **Supplementary Table 2**  Click here for additional data file

Genes (16): FCRL1, GNLY, HAVCR2, HLA-DQA2, HS3ST2, IL11RA, LILRA4, LTA, MMP7, MX1, NETO2, PADI4, PDCD1LG2, SLAMF1, TIGIT, TNFSF15
Column: Table_2.XLS-Table_S2-Unnamed_8
Caption: including immune cell types, functions, or pathways. The annotated gene sets are concluded in **Supplementary Table 2**  Click here for additional data file

Genes (16): ADAT2, CCL11, CSF2, FCRL3, GZMB, HLA-DQA1, ICAM1, KLRD1, LAG3, LGMN, MX2, PHEX, SELL, TIGIT, TNFRSF18, TNFSF18
Column: Table_2.XLS-Table_S2-Unnamed_9
Caption: including immune cell types, functions, or pathways. The annotated gene sets are concluded in **Supplementary Table 2**  Click here for additional data file

Genes (15): CD70, CHST2, HLA-A, HVCN1, IFNG, IL4I1, IRF4, LAIR1, MMP9, MX2, PLD4, RSAD2, TNFRSF25, TNFSF4, TRANK1
Column: Table_2.XLS-Table_S2-Unnamed_10
Caption: including immune cell types, functions, or pathways. The annotated gene sets are concluded in **Supplementary Table 2**  Click here for additional data file

Genes (14): CTLA4, CXCL9, HLA-DMA, IL12A, IL33, PRKCQ, PTCRA, RALGPS2, TIGIT, TM4SF19, TNFRSF4, TNFSF10, TNFSF8, TNFSF9
Column: Table_2.XLS-Table_S2-Unnamed_11
Caption: including immune cell types, functions, or pathways. The annotated gene sets are concluded in **Supplementary Table 2**  Click here for additional data file

Genes (9): ANXA1, CXCL12, FCRL5, HLA-DOB, ICOSLG, IL12B, NFE2L3, TNFRSF8, TNFSF9
Column: Table_2.XLS-Table_S2-Unnamed_12
Caption: including immune cell types, functions, or pathways. The annotated gene sets are concluded in **Supplementary Table 2**  Click here for additional data file

Genes (8): CXCL10, HLA-DRB1, IRF1, KIR3DL1, LIMA1, SIRPG, TLR2, TNFRSF9
Column: Table_2.XLS-Table_S2-Unnamed_13
Caption: including immune cell types, functions, or pathways. The annotated gene sets are concluded in **Supplementary Table 2**  Click here for additional data file

Genes (8): BMPER, CD86, HFE, IL1R2, LPXN, PLA2G2D, PRF1, TNFSF14
Column: Table_2.XLS-Table_S2-Unnamed_14
Caption: including immune cell types, functions, or pathways. The annotated gene sets are concluded in **Supplementary Table 2**  Click here for additional data file

Genes (7): BMP8A, HLA-B, ICOS, IL2RG, ITGA2, PDCD1, STAT1
Column: Table_2.XLS-Table_S2-Unnamed_15
Caption: including immune cell types, functions, or pathways. The annotated gene sets are concluded in **Supplementary Table 2**  Click here for additional data file

Genes (7): CCL5, CXCL11, HLA-DRB5, HSDL2, LAIR1, MX1, TBX21
Column: Table_2.XLS-Table_S2-Unnamed_16
Caption: including immune cell types, functions, or pathways. The annotated gene sets are concluded in **Supplementary Table 2**  Click here for additional data file

Genes (6): HLA-DOA, HMOX1, HTATIP2, IL21R, LCK, TNFRSF8
Column: Table_2.XLS-Table_S2-Unnamed_17
Caption: including immune cell types, functions, or pathways. The annotated gene sets are concluded in **Supplementary Table 2**  Click here for additional data file

Genes (6): CD276, FKBP1A, HLA-DPB1, IL17B, TNFSF15, TRAF3IP3
Column: Table_2.XLS-Table_S2-Unnamed_18
Caption: including immune cell types, functions, or pathways. The annotated gene sets are concluded in **Supplementary Table 2**  Click here for additional data file

Genes (6): CD86, HLA-DRA, TIGIT, TIRAP, TNFRSF14, TNFRSF9
Column: Table_2.XLS-Table_S2-Unnamed_19
Caption: including immune cell types, functions, or pathways. The annotated gene sets are concluded in **Supplementary Table 2**  Click here for additional data file

Genes (5): CCR8, IDO2, IL33, ILF2, MAL
Column: Table_2.XLS-Table_S2-Unnamed_20
Caption: including immune cell types, functions, or pathways. The annotated gene sets are concluded in **Supplementary Table 2**  Click here for additional data file

Genes (5): CD276, CX3CR1, LILRB1, LTA, PTGES
Column: Table_2.XLS-Table_S2-Unnamed_21
Caption: including immune cell types, functions, or pathways. The annotated gene sets are concluded in **Supplementary Table 2**  Click here for additional data file

Genes (6): CCR8, CD40, DOK2, HLA-F, SLC35F2, TNFRSF12A
Column: Table_2.XLS-Table_S2-Unnamed_22
Caption: including immune cell types, functions, or pathways. The annotated gene sets are concluded in **Supplementary Table 2**  Click here for additional data file

Genes (6): CD6, HLA-G, IL21R, SCARB1, TNFRSF4, TNFSF12
Column: Table_2.XLS-Table_S2-Unnamed_23
Caption: including immune cell types, functions, or pathways. The annotated gene sets are concluded in **Supplementary Table 2**  Click here for additional data file

Genes (6): AHCYL1, CD14, CSF3, HLA-DMB, PAG1, TNFSF14
Column: Table_2.XLS-Table_S2-Unnamed_24
Caption: including immune cell types, functions, or pathways. The annotated gene sets are concluded in **Supplementary Table 2**  Click here for additional data file

Genes (6): BLNK, HHLA2, HLA-DPA1, LAX1, SOCS2, TNFSF4
Column: Table_2.XLS-Table_S2-Unnamed_25
Caption: including immune cell types, functions, or pathways. The annotated gene sets are concluded in **Supplementary Table 2**  Click here for additional data file

Genes (5): BMP3, CD244, ETV7, IFIT3, PLEK
Column: Table_2.XLS-Table_S2-Unnamed_26
Caption: including immune cell types, functions, or pathways. The annotated gene sets are concluded in **Supplementary Table 2**  Click here for additional data file

Genes (5): BCL2L1, CD274, CX3CL1, PIK3CD, RETNLB
Column: Table_2.XLS-Table_S2-Unnamed_27
Caption: including immune cell types, functions, or pathways. The annotated gene sets are concluded in **Supplementary Table 2**  Click here for additional data file

Genes (5): BMP5, HAVCR2, IFIT2, RRAGB, SLAMF1
Column: Table_2.XLS-Table_S2-Unnamed_28
Caption: including immune cell types, functions, or pathways. The annotated gene sets are concluded in **Supplementary Table 2**  Click here for additional data file

Genes (5): ACSL4, CD27, CXCR2, ISG15, XCL1
Column: Table_2.XLS-Table_S2-Unnamed_29
Caption: including immune cell types, functions, or pathways. The annotated gene sets are concluded in **Supplementary Table 2**  Click here for additional data file

Genes (5): BTLA, CHRNA6, GPR171, OAS2, TNFRSF10D
Column: Table_2.XLS-Table_S2-Unnamed_30
Caption: including immune cell types, functions, or pathways. The annotated gene sets are concluded in **Supplementary Table 2**  Click here for additional data file

Genes (5): BATF, BMP2, LGALS9, REL, XCL2
Column: Table_2.XLS-Table_S2-Unnamed_31
Caption: including immune cell types, functions, or pathways. The annotated gene sets are concluded in **Supplementary Table 2**  Click here for additional data file

Genes (5): CXCL14, LAX1, OAS3, TBX21, TMIGD2
Column: Table_2.XLS-Table_S2-Unnamed_32
Caption: including immune cell types, functions, or pathways. The annotated gene sets are concluded in **Supplementary Table 2**  Click here for additional data file

Genes (5): ADPRH, CCL28, CD2, CD28, CD44
Column: Table_2.XLS-Table_S2-Unnamed_33
Caption: including immune cell types, functions, or pathways. The annotated gene sets are concluded in **Supplementary Table 2**  Click here for additional data file

Genes (5): CD48, CD53, CXCL3, PPARG, TNFRSF4
Column: Table_2.XLS-Table_S2-Unnamed_34
Caption: including immune cell types, functions, or pathways. The annotated gene sets are concluded in **Supplementary Table 2**  Click here for additional data file

Genes (5): ANKRD10, BMP6, BST2, KLHL6, TNFRSF25
Column: Table_2.XLS-Table_S2-Unnamed_35
Caption: including immune cell types, functions, or pathways. The annotated gene sets are concluded in **Supplementary Table 2**  Click here for additional data file

Genes (5): CCL21, CD274, CD40LG, OAS1, SLAMF6
Column: Table_2.XLS-Table_S2-Unnamed_36
Caption: including immune cell types, functions, or pathways. The annotated gene sets are concluded in **Supplementary Table 2**  Click here for additional data file

Genes (5): ADORA2A, CASP1, CD40, CXCL9, NOX1
Column: Table_2.XLS-Table_S2-Unnamed_37
Caption: including immune cell types, functions, or pathways. The annotated gene sets are concluded in **Supplementary Table 2**  Click here for additional data file

Genes (5): CCL23, LY75, PLA2G2A, SIT1, VTCN1
Column: Table_2.XLS-Table_S2-Unnamed_38
Caption: including immune cell types, functions, or pathways. The annotated gene sets are concluded in **Supplementary Table 2**  Click here for additional data file

Genes (5): CD160, IFIT1, IL6, NPTN, TNFRSF4
Column: Table_2.XLS-Table_S2-Unnamed_39
Caption: including immune cell types, functions, or pathways. The annotated gene sets are concluded in **Supplementary Table 2**  Click here for additional data file

Genes (5): CD44, CD79A, IFITM3, SSTR3, TNFRSF18
Column: Table_2.XLS-Table_S2-Unnamed_40
Caption: including immune cell types, functions, or pathways. The annotated gene sets are concluded in **Supplementary Table 2**  Click here for additional data file

Genes (5): CD247, GRSF1, IL17RD, IL1RN, TNFSF18
Column: Table_2.XLS-Table_S2-Unnamed_41
Caption: including immune cell types, functions, or pathways. The annotated gene sets are concluded in **Supplementary Table 2**  Click here for additional data file

Paper: PMC8247647
